Source: Rummagene, which extracts columns of genes from supplementary tables. Genes are given as human symbols even where the study used another organism, and not in the table's order.

Genes (5): AGER, CSF2, CSF2RB, HMGB1, NOX4
Column: v1.xml-TABLE_2-Gene

Paper: PMC4406221
